Gene lists read by software from the paper's tables and supplementary files (Rummagene). Names were converted to human gene symbols, whatever the organism studied; row order is not kept.

Genes (305): TRIB2 MAOA CFC1 MPPED2 SLC7A2 OSR1 CXCL14 CTSK CDK6 STMN2 ARID5B PODXL ARL4C TTN EMP3 HOXA2 HSPB8 WNT6 NRG2 CALB2 STAR RAB17 CA4 CRB2 CYP27A1 MAB21L2 TMEM185A H1-5 GCNT2 HOXA1 TMEM88 TAL1 SOX3 DOK4 LRRC3B SHD CCDC80 SORBS2 ALPK3 GPR83 PITX1 DIO2 TNFAIP3 BMP4 IGFBP7 TNNT1 ZPLD1 ACTA1 LHFPL6 LGI1 PLAC9 HEYL NAGA EDN1 CLDN11 SNPH CYB5D1 ALPL NPW NRP1 PDE1C AMER2 PYCR1 NR4A1 LRATD2 HES7 DUSP2 MYL11 KCNA5 WNT5B H1-3 EEPD1 AFP SKAP2 BMPER TNFRSF19 TNC PCDH9 HOXB6 LRFN5 FMOD SATB2 RSPO4 SCGB3A2 MUC12 CA8 MT1F PRRX1 EDN3 NPY PLEKHA6 EMX1 SAMD3 SARM1 MRGPRF PALLD PAGE4 FLNC SEPTIN3 CNTNAP2 CCL2 CALCA CCBE1 DHX38 AHNAK HACD1 CA3 CDKN2A HOXA3 STXBP6 ART5 PCDH18 IGFBP3 HOXB1 MT1G ISL1 LAYN HOXD1 HOXB2 GABRP ATF7IP2 EMP2 CCDC3 ALPK2 DES GREB1L MOXD1 C1orf21 TRDN UNC5C TCF21 HAND1 C15orf61 MT1E CLDN4 MLLT3 GNG2 AXL CITED1 USP18 TLX1 C11orf96 SSPN ABCA7 FZD10 MAPK4 SBSPON REG1A LRRTM4 SPSB4 GLIPR2 CDC42EP3 TCEA3 TENT5A TXNRD2 GUCY1B1 CGNL1 MCHR1 CPA1 COL1A2 RARRES2 COL2A1 RGL1 PDPN MXRA8 GPC3 APELA ZNF385C SFN NEXN AMER3 BAG2 PFKP CCKBR SNAI2 ANXA1 ANKRD53 PROX1 RGS5 RASL10B TNNC1 IGSF3 NCOR2 FAT4 CHAC1 RHOH LHFPL2 CNN1 RIPOR2 FOXF2 TMEM51 ABLIM1 RPRM ZNF703 ZNF831 TUNAR ALDH1A2 CREB3L2 OLFML3 CDX1 CDH11 LINGO1 NMRK2 FGF19 P2RY1 DIAPH2 MYL4 NCAM1 PRDM6 DNAH2 LEF1 CSRP1 FRZB SPOCK3 KIF26B ACTC1 TSPAN7 COL11A1 ANKRD1 SH2D2A TNFSF14 SMOC1 TAGLN3 SLC7A5 SMPX FEV WLS PDZRN3 LIX1 TMEM74B GREM1 PAX2 MT1H ITPR1 PDGFRB IL11 ARHGAP22 CREB3L1 MMP23B GRAP2 ACTG2 MYL7 CDX2 KLF1 MYL9 CDH6 NPPB PCED1B CRYAB ULK4 SPAAR HS3ST3A1 WNT2B GMPR ZAP70 PSTPIP2 DNAJC15 EDNRB COL1A1 ENO3 ETV2 ATF3 SLC39A4 TSPO CAVIN3 NTM EGFLAM COLEC12 BLVRA CKM RAB20 BMP5 ANGPT2 CAV1 PMP22 HTRA1 IRS1 SERPINE1 MEIS2 JCAD ANXA3 NELL1 TWIST1 GLIPR1 SOX2 SPP1 GUCY1A1 DOCK11 DOK6 FGF8 PSD ASS1 ISM1 RGS4 GPRC5C KCNH2 TNFRSF11B MAPK10 URAD NPPA TCEAL5 MEIS3 DYNC1I1 H1-4 PLPPR5
Column: EMS151900-supplement-Extended_Data_Figure_5_Source_Data.xlsx-ELC_D3_5_DEG-Logfold_change_threshold_1_0_1

Genes (522): EPB41L4B CXADR EPHX3 NPPA ASNS MOXD1 LHX1 SPMIP5 ZIC2 DHRS2 CDC6 H2AC11 ETV1 RRM2 ZFP42 SHISAL2B DKK3 HNRNPAB OSBPL3 FEN1 HLA-DQB1 ALPL DCLK1 CENPU TTN CDH23 CCKBR GABRB3 APELA ECEL1 DDX21 HELLS POU5F1 NPY NOP16 TNNC1 EVX1 MCM4 DUSP6 PEG10 EPHB2 H2BC9 OAT CHMP4C HOXB1 DYNC1I1 AFP SERTAD4 SHISA2 UNK KDM6A COL9A3 CDX1 KIF7 ID4 ADAMTS3 GINS2 FOXH1 RASL11B PLGRKT TRDN PIM1 SFN SOX3 SPTSSB COL9A2 ZFR2 ULK4 CBR3 H2AX KCNS3 EGFLAM CNN1 UHRF1 ADAM19 MAL2 CAMKK2 PTPRG PCSK1 CBLN1 PDGFRB EPHA1 ZDHHC23 ANKRD1 SPINT1 CBR1 NPTX2 PRIMA1 FAM24B CLSPN CDX2 CEP55 PRAC1 EPCAM SP5 DUSP2 ACTA1 AK4 NMRK2 NPPB SEPTIN3 NEXN PCDH7 DKK4 MYL7 SLIT2 PTCH1 KCNA5 ARMH4 CHST11 VENTX COCH PLAC9 EBF2 NGF KLF5 LAD1 MCOLN3 GPC4 FAM111B AGPAT2 TFRC PKMYT1 CACNA1G LRATD2 CHST8 RFC4 FGF17 TCF7 C13orf42 OLFM1 MRPL3 AEN TAGLN3 CDK1 SP8 LGI1 PPP1R17 DSG2 ERBB3 MIXL1 CCL2 TWIST2 USP10 UCP2 TTC39B CCNE1 DKC1 SAMD11 TPD52 RXRG FOXF1 SERPINE2 ZWINT GABRB2 CFC1 FARSB GFPT2 NETO1 NPAS1 L1TD1 ATP11C TMSB15A MAD2L1 MUC3A CNTNAP2 NOTUM PTPN14 RAB3B SPOCK1 H2AC20 STIL NUSAP1 PMAIP1 TNNT1 NKX1-2 SEMA5A SYNDIG1 FABP5 H1-5 COL13A1 FHL2 CCN2 ZNF146 LRRC3B DLX2 P3H2 CALCA TNFRSF12A ZNF718 SH2D3A WNT5B MPHOSPH6 MSH6 MFAP4 CCND1 FBN2 GNL3 MID1IP1 PRKD1 EFNA5 RTL5 NIPA1 HSPB8 MTHFD2 PCNA ROR2 MRGPRF ACTL6A PHOSPHO1 TGFA POP5 NOP58 TBX3 MAPK4 AOPEP PNO1 KIF20B ZSCAN10 MMP17 STXBP6 RAB11FIP4 RAB25 JAKMIP1 C11orf24 KDF1 GATM H1-4 NUDCD1 CD1D BLVRA TFAP2C NODAL FGF19 DUSP9 FST SHB UTF1 SH3BGR TRIB2 SNAI2 ZRANB3 AMER3 MT1E TOMM40 GRM4 LMNB1 RORA GNAZ DLGAP5 PAX2 SPP1 MAP7 F3 HSPH1 MCC DAB1 NTN4 TSPAN12 DBF4 TXNRD2 BMP2 GAL ADISSP SERPINE1 FGD6 ABTB2 HAS3 MYC PLXNA2 VRTN MT1F TNFRSF11B B3GNT7 CER1 ZNF443 PIM2 USP18 GSC RPRM PLSCR2 GATA6 SOCS1 LYPD1 LRRC4C SALL3 FGF8 BMP4 FZD7 PIMREG RNASEH2B MAP4K1 CRABP1 PYCR1 VCAN CITED1 GLIPR1 TUBB2A EXOSC3 ESRP1 SPSB4 CNKSR3 TUNAR RRAS2 NGFR H2AC6 SSTR2 FAM222A DACT1 SLCO2A1 EPHA2 ETV4 OSGIN2 CCNA2 RIPPLY2 GJA1 CDH2 SNRNP40 TGIF1 CRIPTO GPATCH4 SGCG PRR16 CHGA IRS1 CLEC2A ISL1 B3GNT9 CYP26A1 MAFF TNC CFAP90 LZTS1 MSI1 OTX2 CADM2 RUMY3 TBX6 STK17A CLDN6 CDCA3 NSG1 POLB CCNE2 H2BC11 VCL CA3 IGFLR1 EMG1 CHPF C12orf75 EOMES NEFL PLAAT5 DIAPH3 SYNE4 KIFC2 DHCR24 NEK8 FLNC MESP1 C1QL1 RDH10 GLIPR1L1 ABCA7 KCNQ2 CD48 CRLF1 UNC5C TK1 SALL1 ATF3 H1-3 CLU DOK5 RASGEF1B KCNG1 BCL11B CASP3 MYL11 ZIC3 POU5F1B BAG2 IL11 DCBLD2 WNT2B ACTG2 AMOTL2 ZIC5 PRSS8 IFITM1 PPP1R14C GMNN IER3 CA8 CCND2 DUSP4 POLR3K HAS2 CCDC152 METTL8 DKK1 SNAI1 UNG ASPHD1 SPRY4 BHLHE40 HS3ST3B1 SLC7A5 LIX1 DLL3 SPMIP8 HES6 CDH11 EIF5AL1 TMEFF2 CA12 CCN1 WNT5A NTN1 ALPK2 NKD1 NCAN H4C11 RIMS4 GLIPR2 POLR3H THOC6 FOS FMOD EGR1 HS3ST3A1 TENM4 HOXA1 URAD EBNA1BP2 ADM FAM174B FKBP5 KIRREL2 ANG CYP1B1 SPC25 SMOC2 EFEMP1 CLDN10 B3GAT1 SACK1D MRTO4 ST6GALNAC5 FGF4 GADD45B ATP12A SDC2 TBXT CLDN11 E2F1 SCGB3A2 HES7 NEFM PXMP2 AP1M2 CALB1 IL17RD RAB20 HDDC2 MCM6 BMPER GCNT4 SFRP2 MT1H HMBS GRP DDR1 ST6GAL2 MBNL3 MT1X FGF13 NOLC1 MT1G CRIP1 DMKN TAGLN CDH1 LARP6 FKBP11 CDH6 CCBE1 PSAT1 ASF1B SOX9 C11orf87 RAB17 HAGHL RPRML GPRIN1 SDK2 NTF3 SNCB HACD1 CENPN ASS1 CXCL14 ESPN KCNK12 PDPN FBXO5 ANOS1 DNAH11 GLB1L2 EXOSC5 UBE2T DSEL RSPO3 FBXO2 CENPE PFKFB3 SEZ6L NQO1 BMAL1 MESP2 RARRES2
Column: EMS151900-supplement-Extended_Data_Figure_5_Source_Data.xlsx-ELC_D5_5_DEG-Logfold_change_threshold_1_0

Genes (1251): AMOT SENP7 NPDC1 PDE10A F2R EDIL3 SPACA9 UBALD2 APOBEC3D CITED4 TMIGD2 ZNF277 CCR10 PTPN6 AFAP1L1 PRKCB DGKD PACS2 TLE2 DGAT1 CLDN7 BEND7 RARB CSGALNACT1 MARVELD1 ADGRE5 HOXB9 ST6GALNAC4 ITSN2 CASTOR1 CIMAP1B MAP2K5 BIN1 TMC8 PGPEP1 HLA-E ARSD ASGR1 ATP6V0E2 ADGRF5 DUSP18 NAT14 LRMDA RALGAPA2 SAMD12 MBNL2 ADD3 SYT17 GNGT2 SESN3 ATF6 CNRIP1 FAM124B AKT1 TRPV2 STAB1 CTSB RBMS2 CBARP CTSH PLIN5 ZBTB16 SH3GLB2 COMMD3 RNPEPL1 ACRBP EBF1 FCGRT C1QTNF4 AKNA HOXB6 FBXL7 DUSP15 PIK3C2B DIPK2B FHIT FBXL20 XRCC1 TAL1 FAXDC2 FAM107B KCNC4 HSD17B14 FLT4 ZSCAN18 TCF15 AP1B1 MAML3 RAB29 VAV3 MYO1F IL6ST C2CD2 DHRS3 CARD10 AGER HHIPL1 GJC3 KCNN3 AAK1 TMEM101 SAMHD1 CNTNAP3B C1orf54 AMPD2 EPHB4 SLC45A4 CTTNBP2 RGL2 LEPR TGFB1I1 ABI3 CARF TTC28 TIMP3 KLF4 SLAIN1 ARMCX1 LYSMD2 CBX7 EGFL7 FES XKR6 MRAP2 ATG16L2 SHROOM1 SLC8B1 RGS20 TBXA2R CDK18 TPGS1 SDCCAG8 ZSCAN30 FN3K ATP6V1G2 ZNF792 CTSZ ANO8 SOX13 SCN3B ITGA10 ITPKB CNOT6L TSPAN5 MGAT4B PLA2G2C RFK ARHGAP28 QPCT RILP FOXL2 SMTNL2 MYO6 PRDM1 LST1 SHTN1 GPRC5C PRKCH THSD1 SPR SYNPO XPNPEP2 ADGRL4 MAPK11 SELENBP1 APOA1 FRS3 MMRN2 NPHP3 MAP3K11 ATP6V0A1 KBTBD3 RPS6KA3 NEFH CR1L STAT3 BCAT2 ZNF224 ARHGAP9 DACH1 TMEM106A POLD4 ADGRA2 CEMIP2 RAB3D MAST4 ARHGEF15 PAQR7 NAALAD2 EHBP1L1 PEX6 MS4A4A BOD1L1 TCN2 MINDY1 TMEM121B TIPE1 SNX14 LYST TMEM8B CMTM2 PTGDR ZFHX3 ZNF785 TM4SF18 CACNA1A DAPK2 RFTN2 SEC14L1 TFPI ZDHHC21 HES4 MRC1 FLCN BTK SAMD14 CCDC71L RTN2 TSLIG3C INPP1 KCNK6 TIE1 OSBPL10 ABCA3 NCOA3 BCAS3 GASK1B TECPR1 PDZD2 HOXB5 TMEM87B OLFML3 KLF2 TMEM44 EHD2 RAB38 GBP4 MYO7A XPNPEP1 DDIT4 POLL NOD1 CEBPD SLC49A3 ACTN2 LYPD6B PCDH17 FAM228B ENTPD1 C1orf56 CD79B MARK4 SLC19A3 SLC41A3 ARID4A AGFG2 MVB12A FAM78A TAC3 PDE4B EML3 VSIR HOXB7 FUT1 TMEM204 RNASEK GDPD5 TNXB IRF2 ISG15 FAM20A CDK2AP1 EPB41L4A IRF2BP2 AKAP13 ROBO4 TP53INP2 ARHGAP4 PIK3R1 ADCY4 SHC2 NFKB2 IFI16 ZCCHC24 YPEL3 HEBP1 ARSG MOB3C ETS1 GRK5 GSN PLAAT1 THEM6 NFATC2 HSPG2 ANKRD13D EXOC3L1 ALDH5A1 ST6GALNAC1 VWF PRR29 DEPP1 RAC2 TSPAN15 CDK17 PRRT1 EXOC6 ZFYVE1 CRYBA4 RHBDL3 ADAMTS6 PTPRM EPHX4 ITGA9 GKAP1 SASH1 FMNL3 SCUBE1 NLRC3 KIAA1671 NNMT MKNK2 MTUS1 UNC5B BTG2 KLHL3 BICD1 GHDC CPNE2 ATP8A1 CPQ FHOD1 PTEN FURIN FAM184A CORO7 JAK1 FZD6 HSD17B11 SFRP1 ISG20 KLHL6 HDAC7 NUDT8 AKR1C3 ICAM2 APOL2 DGKH PPP1R16B BCL6B CREG2 SPIN4 ROPN1L CTHRC1 FRMD4B CYB5R1 BEND5 LYRM9 BORCS6 ITLN2 CREBRF PHC2 SCN9A KCNK17 MEF2C EXOC3L2 FOXK1 NEK3 VASH1 ATG4A LCP2 PARP14 OPHN1 RALGDS MOAP1 KLF3 LAMC3 COL3A1 COL5A2 NDNF MMP28 RNASE1 LY6G5C APOBEC3F RIN2 USHBP1 PDE2A PI16 CEACAM21 ZNRF1 PHKG1 CPXM1 IGFBP2 ULBP2 SHROOM4 B3GALT6 GGACT TCEAL1 CCDC92 RHOH SLC25A45 CD109 NIPAL3 AKT3 PDGFD ARAP1 HLX CEP126 CCNY ELK3 SRSF8 CFP SPOCK2 NOL4L CORO2B HEY1 PAPSS2 ARHGDIB LETMD1 LRRC8C TCFL5 STAT2 F2RL2 DOCK9 CDKN2D TSPAN10 PPP1R13B SBNO2 ATP9A MLKL RALB NEIL1 LYL1 SLC43A2 ADAM12 SLC9A9 RINL MEF2D CALCOCO1 NRP1 TRIB3 ARRB1 FMNL1 ORAI1 SLC35G2 BATF2 SLC25A42 DMWD PARD6A KLHL4 RUNX1T1 RASGRP3 DIPK1B GRIK5 CD300LG EMCN PTPRN2 NYNRIN SFXN3 SGIP1 CYTH1 ZNF775 CACNB3 SLC7A7 CABCOCO1 ELF4 NCKAP5 GIMAP6 TBX1 LPIN3 TMT1A TRIM47 HS1BP3 KLF11 ARHGEF12 TNFRSF25 FGD5 TNFSF10 LRRC32 GLYCTK LENG9 CD99L2 TMEM150C EMILIN1 GRAP SULT1A1 RNF169 JCAD INPP5D HOXA9 F11R GALNT18 ARHGAP27 RASSF2 TMEM121 STAT5A CCDC57 GNG7 HEY2 GJA4 WFIKKN1 VWA5A RASIP1 KLK1 PLVAP SNRK HLA-DRB1 PROS1 S100A4 TFPT AHR ZNF503 ARHGAP29 GJA5 EFCC1 RAMP1 ZNF521 FAM241A MTURN TOM1L2 GMFG CPAMD8 SEMA5B NOX4 CSRNP3 BGN FGF11 GRIN2D ARRDC3 FANK1 SYN2 DEF6 CLIP3 ZNF787 MGST2 GAB3 PPP1R18 PEAR1 RASGRP2 ANXA2R ATP8B1 TNK2 CRYL1 CAMK2N1 NBEAL2 HACD4 SH3TC1 ANPEP PKIA TMEM187 SH2B3 CYRIA CDH13 PDE6B LIPA CPED1 CDKL1 BMP2K SRGN NID2 ECM1 HOMER3 TIGD5 MYLIP ORAI3 HYAL1 TLR4 KCNQ1 SSH1 SH3BP2 ADCYAP1 PIP4K2A N4BP2L1 NFKB1 RILPL1 CD52 SCN1B SMTN SETBP1 DPP7 PCSK5 SELENOP ZNF813 PPP2R5B NRGN TBC1D4 DOCK6 OPRL1 SMIM10L2A GIT1 FERMT3 KIFAP3 PRX FBXL17 SAMD10 COL1A1 DISC1 TGFBI ZBTB20 GPR4 RAMP2 S100P SCARF1 LINGO1 PINK1 ATP8B3 SVIP BTBD6 SCG5 GPR137B CAST RGL1 LRRC4B MAPK12 SERPING1 TGFBR2 EMP1 CCRL2 TXNIP PRR5 NR5A2 GNA14 KAT7 PRICKLE1 SPATA7 RAB32 ZNF467 TARBP1 SPINK5 KIT SUSD4 EPOR IGLON5 IL17RC SMAGP PLCB2 PRKCE FANCE SH2D3C PPP1R35 MMP16 MYCT1 MYORG RNF208 LSM11 RENBP S100A6 PLXND1 DCLK2 WSCD1 TSPAN18 CXXC4 SMTNL1 HSBP1L1 NOTCH4 AQP1 ARHGEF3 ETHE1 CMBL HECA CTSK RAB3C MAF NLK ENG VAX1 TSHZ2 LMCD1 LTBP1 PPM1F ACKR3 NDRG1 SPRY1 TRIM38 ME3 CALCRL MYZAP LUM PALM ARMCX3 MGMT RHOJ HMOX1 S100A16 FAM110D RASA4 METRNL ACOT11 DAB2 IL27RA IGFBP5 CLEC1A XYLT2 PML SLK PRRX2 RCBTB2 SERPINB1 TEK LGALS8 NUDT19 PIGZ NUDT7 IL17RA SULT1A2 GPSM3 TCF7L1 SRPX MEGF6 HOXA7 IL32 SWT1 PPP1R9B IER5L HHEX ZFPM1 ZNF765 RGS5 RAB37 CDC42EP5 ZNF124 PXDC1 TGM2 ADAM15 FYN TCIRG1 PDE8A APOLD1 SIGIRR ACVRL1 RRAS MAML2 SOX5 SUFU PLEKHG1 GRAMD2B FOXO1 TNFRSF10D CAVIN1 BAIAP2 TMEM255B ITPRIPL2 WDR86 HMGCL DYNLT5 ZBED3 GATA2 NFIB NRN1 TRIM8 SOX18 CFLAR CLEC14A RBM38 TAOK2 CDKN1C CCM2L PLAGL1 TBC1D10C SLC32A1 EFNB2 CLSTN3 LMF1 VEGFC SEMA3G C14orf93 ABO NRROS PKN1 EOLA1 NAPRT GBGT1 NID1 SLC16A4 CXCL3 CD40 ZBTB7A DLG4 ITPR3 MANSC1 HOPX SYNE1 COL6A3 MBNL1 CALCOCO2 MPP1 IQGAP2 CD47 PIK3IP1 PMP22 MAPK3 PTP4A3 BCAM CASZ1 LRFN3 PTPRB ITGA8 ABHD17A HOXB8 IDNK LRFN4 CACNG8 ITGB2 C20orf204 FAM162B CD34 FNIP2 BIK ARHGAP31 RHOG TCIM RELB TMEM100 CRIM1 HMBOX1 LFNG STC1 IFIT3 ZBED6 PRND NHLRC3 PBX2 RARA RAB33A DMTN HIF3A TMEM273 ARSA AIM2 NHERF2 EVA1B ESM1 ICA1 ECE1 TNNI1 LIFR MAP2K6 CC2D2A SAXO4 MCUB SIPA1 CORO1B JUND LRRC27 ACE PHF7 HOXB3 PLPP3 LPL TOR4A AMHR2 RHOU CIMAP1D LTBR ORAI2 TMEM91 NICN1 RUNX1 TNS2 MPPED2 STAT6 PGAP6 MAFB FAR2 TMEM65 DEPTOR PRCP YJU2B NHSL2 BAZ2B DNASE1L3 HPGD B4GALT1 FOXC2 CPNE5 SLC18A1 SOX17 LRP11 CYP1A1 VPS37D OIT3 TICAM1 ELN ICAM1 IPO11 LMO2 ABCA1 ADA RAB12 DYRK4 DENND4A INKA1 ESAM TMEM37 NAA30 RNF213 C1QTNF6 MARCHF8 CYB5D2 A2M TMC7 MROH6 SGSM2 FOXP1 SDCBP2 RNF135 LIMCH1 GIMAP8 KALRN GNG11 SERAC1 PDE6G HCLS1 TRNP1 FEZ1 KDR AFAP1L2 DYSF GDF11 STING1 LOXL1 NPR1 KCNF1 ZEB1 FILIP1 GSDMD HTRA1 SLC29A1 NMRK1 ENDOD1 TFEB CROT FOXS1 SIRT2 STAP2 ALX1 TIMP2 THBD DNAJB2 BMF VPS36 SKAP1 PREX2 INAFM2 PWWP2B NT5E TSPAN11 ERG MICU3 TANC2 ACBD4 ARRDC2 KHDRBS3 KIF13B KIAA1217 PLCD1 TRIM69 ANKRD36C MIF4GD ETV6 RGS17 ZNRF2 GARRE1 EFNA1 MRI1 KIF9 ARRDC4 HOXB4 COL4A1 WWTR1 PLLP PKDCC RAB3IL1 RBM24 BCHE MAPK13 C12orf76 NOTCH1 THRA GPR146 NR2F2 DLL4 JAM3 FAM171A2 CFAP92 CERS1 SDSL MYO15B ICAM4 HLA-DPA1 FOSL2 EVL PLEKHB1 IRAK4 NRG3 SLC27A1 CASP10 PGS1 HSD11B1L DNAAF4 PRR15 ANGPTL4 NAGLU EPHX2 PLD1 CCDC88B ADCY6 TLE5 TESC ERVH48-1 MARCHF2 CTDSPL BRI3 PTPRE SULT1C4 GIPC3 TM4SF1 CD82 FNDC10 MARCHF9 UBE2H HGSNAT CD68 PECAM1 MAP2K2 STK10 GABRP EFCAB14 CDK19 HID1 JAG2 IRAK1 CYB5R5 SRGAP1 PROCR KANK3 CTF1 TM6SF1 ADIRF VEGFB TAMALIN SLFN5 RIN1 GIMAP4 NOS3 NRP2 NRARP SOX6 EPAS1 TMCC3 FCER1G NOVA2 ACADS KAZALD1 SPINK4 ABCB7 TSC22D3 S100A3 CMTM5 PRMT2IP FAT4 HES5 HMCN1 PTGR3 FAM234B PITPNM2 KLHL24 DEAF1 TNFRSF19 FRAT2 CD2 KCNJ2 ACSF2 ABL2 ANTXR2 TMOD2 TMBIM1 FRAT1 TMEM63A S1PR1 GIMAP1 EMID1 NINJ2 PEAK1 C16orf86 DRAM1 ZIC4 JUP MFNG GRAMD1C EXD3 NMNAT1 FLT1 RFTN1 ATOSA SGSM1 JUNB KL SLC2A4RG SLC12A6 SOX7 RASL10A PTH2 LNX1 SHANK3 MEIS2 HNMT SHE ITPRID2 CD81 TACC1 GALC GXYLT2 KDM6B SPNS2 USP31 ABHD14B MTSS1 RGS14 CLDN5 SNCG PCDH12 NMI ELF1 RCSD1 NOSTRIN STARD8 PLK2 RGS3 MAP3K6 SH3BP5 PDCD4 TNFSF12 ERCC5 XRRA1 MXI1 PXK DYRK1B SCML1 WIPI1 FAM171B HADHB CCDC159 PRRT2 ARAP3 MEIS1 RHOBTB1 IL1R1 PLAAT3 PLEKHG5 RHPN1 PTPN7 FNBP1 DBP COL4A2 PIEZO1 FXYD6 DRC3 TDRD10 SOST RAB30 FLI1 KLHL5 BST2 HSPA12B CD248 RAPGEF5 MBD2 CPNE8 OAF BAALC IGF2 CHST7 PIR SAMSN1 OTUD1 VAMP5 PRDM16 NAALADL1 DENND3 AP2A2 KLHL36 ASB9 RBM43 RAPGEF4 PLD2 RIPOR1 CARTPT CEP19 TSPO ARHGEF25 RPS6KA5 FHIP2A SNCAIP ASH2L PRSS23 TMEM144 RPS6KA2 TNFRSF1B FN1 CPM PARVB ARHGAP18 COL4A6 SPACDR ADGRG3 B3GALT4 ZEB2 HOXC6 PLCL1 LDAF1 MECOM CAMK1 GYG1 LPAR6 LDB2 ITGA3 HAND2 ZMAT1 HAPLN3 INO80B ZNF524 TPD52L1 TMEM158 STARD13 FCN3 CDH5 LAPTM5 HAPLN1 C11orf96 SPAAR ACTA2 LXN FXYD5 BCORL1 GAB1 ZNF688 TGFBR3 PDGFB CD93 MASP1 AKAP19 MADCAM1 VPS11 AIF1 C1orf115 VEPH1 MXRA7 GPR162 PHLDB3 MAP4K2
Column: EMS151900-supplement-Extended_Data_Figure_5_Source_Data.xlsx-ELC_D5_5_DEG-Logfold_change_threshold_1_0_1

Genes (1893): LILRB4 MARCHF3 PRAM1 ABCA5 VPS13C RXRA ENGASE HEG1 MARCHF2 CD180 DPP9 SEMA6B PLB1 M6PR SAMD9 SCPEP1 NIBAN2 EXOC6 F13A1 SYNPO GALNT6 RAB32 TNFSF12 DDR2 XAF1 RRAGC NCOA4 CLCN7 SIRPA XYLT1 MAN1A1 COL16A1 KLF2 DIP2B PI4K2A BDKRB1 AGR2 GMFG ETV5 CENPB MAP3K14 TBC1D2B HERC5 NOTCH1 TIMP2 RAB7B URAD STING1 MYO9B CCL5 SLC6A6 TGOLN2 CCDC184 DENND1B CYTH1 TLR5 MSRB3 GPR141 ICOSLG NFATC2 RAB27B POU2F2 UPK3B CAST PLPP3 SLC8A1 CTSK TMEM255A GAS6 TBC1D2 EEIG2 LNPEP ZER1 CD302 S100A9 SP100 DENND6A FBXO41 GNG2 SLC22A5 TLR2 GAS2L3 SZT2 ARHGAP18 IRF8 PRNP LPCAT2 EPX ADTRP DNAJC5 MYH9 HBG2 BTBD19 TRIM14 PIK3R6 BTBD6 PIGH GPNMB IFFO1 ZEB2 OSCAR LGALS3 CYRIA RENBP SIGLEC7 CCRL2 SPRR2F FAM53B PPP1R9B SH3PXD2B SYNE1 CCNYL1 SIGLEC1 ATP1B1 SIK2 P2RY13 LYVE1 RNF144B GNG12 NAGA PLP2 TMEM150B EVL TYRP1 SYNM JUNB PRG3 SLAMF8 GAB2 HOXC8 SYK PLEK2 COL8A2 KLHL21 GPR35 HSD3B7 SIAE HERC6 LGMN CD81 IL21R FAH BTG2 RASA1 VAV1 ARL11 FGR CST3 FABP3 SMAP2 ADAM28 ZNF800 ATXN1 LRP3 PDE4B IL1B DTX1 TRAF3IP3 PCGF5 IFI6 P2RY8 PRSS36 IFIH1 JAML DNAAF9 SFMBT2 ADAM12 FRMD4A TNFRSF1B CAVIN1 MPO FAM177B PRKACA MCOLN1 TET3 CPED1 RBP7 SLC46A1 BLNK MGAT5 PLXNB2 DRAM1 EEF2K EME2 RAB42 FMNL1 SFT2D2 HLA-B CACNA2D4 SCARB2 HLA-E DAAM2 ARRB1 CPEB2 TMEM65 ASIC1 HSPB7 ZDHHC14 EFCAB14 KAT2B TADA2B RBM47 EVI2A APBB1IP ERAP1 ETV6 SLFN11 THEMIS2 CLEC10A SCIMP RHOG ELF1 GPR137B TYMP CNRIP1 COL1A1 BIRC3 ST3GAL1 SPI1 SLC12A5 NMNAT1 MBNL1 MS4A4A ADAMDEC1 SCN9A WFDC3 SLC37A2 PCSK5 SERPINA1 CHST13 HLA-DMA AOAH HIPK3 SIRPB2 KYNU ITGB7 MKNK1 NFIC SGK3 GATA1 RNASE1 NOXA1 MNDA EEPD1 PRKCA AXL FBXL17 CPT1A FCHO2 DPYD PXDC1 CD28 OSMR CES4A SNX10 BTBD9 IQGAP3 ABCC10 WDFY4 MBP CLEC4A KCNE3 COTL1 FGD3 CREG1 DAGLA ABHD14B TANGO2 OSBPL3 FCGBP SOAT1 WDR7 OSBPL11 ANXA8L1 OGFRL1 S100A6 EMP1 LYL1 GASK1B KMO MFSD1 PTGIR P2RY11 RNF149 CD48 TXNIP TIMP3 CTSH MRTFA FBXL8 MTM1 PIP5K1C RIPOR1 DPP4 GAS7 GATM CCDC88B TDRD7 ANXA2 PLA2G5 BIN2 DAPP1 SPP1 HBEGF KCNK6 DAPL1 MME ADORA2B GPR183 EDEM3 SEMA4D GAK IER5 DENND1A CASP8 GDF6 CRISPLD2 DOCK5 BMP2K CD248 MT-ATP8 EAF2 C1QB PIK3IP1 TNF ARRB2 ATOH8 SCARB1 RP2 HSD17B2 TASL TIFAB AKAP6 BMAL1 ENPP2 BLVRB CD58 SMOC2 LILRA2 PLXND1 FKBP5 SIGLEC9 PMFBP1 RAPGEF6 TAPBP ARRDC2 NBPF19 GRK3 TIPE3 HERPUD1 SLC41A2 NOP9 ZFYVE28 TEP1 AP2A2 KLHL6 CCDC93 APOC3 MARCHF1 SLC43A3 ZNF703 AREL1 NDST2 AIF1 MR1 TGFBR2 DOCK8 HLA-DRB5 ARHGAP31 MT1E RIN2 SPINK6 TNFSF15 TPP1 NNMT SLC7A8 DGKH HBA1 TGM2 CXorf38 KCNAB2 CBFA2T3 CABLES1 ARSI STXBP5 IKZF1 CBX6 DCSTAMP CORO1A OLIG1 VPS18 SIGLEC11 HERC3 SKAP2 IL1RAP MLKL CACNA2D3 SASH1 GRIN3A ACSL4 ADORA3 TNNC1 DHRS9 CYLD PLEKHM2 SLC12A7 ABHD3 FERMT3 ITGAL GRN COL21A1 ARPIN SGPL1 PKN1 BCL6 ARSJ RAB29 TM4SF1 USP2 IRAG1 IFITM10 SMPDL3A KLF13 COL12A1 STARD13 PIK3CG TMEM87B PCP4 BDNF SUFU MAP3K3 ATG7 DDIT3 SMIM29 CSF1 IL6ST LCP2 PLD4 TTYH3 ATOSA IDNK RAB12 RAP2B GIMAP8 P2RY6 CYSLTR1 BIRC7 KLHL18 NUDT18 WDR91 ZNF804A GPR34 MAPK13 BNC2 CATSPER1 ZMAT3 RTN1 SELENOP ACSS1 ZNF467 PPP1R18 NISCH NABP1 RNF213 IQGAP1 MSR1 KCTD7 CIMAP1B PIK3AP1 PLCL2 ST3GAL5 EXOC8 F2RL3 IGFLR1 GPAT3 GM2A VAV3 C2 MVP DNAJC22 CCDC159 PGBD5 TMEM170B LRMDA GLRX HBA2 IQGAP2 LTC4S LRP2 SLC2A9 TOM1L2 GIMAP2 NCR3LG1 ARHGAP4 LGALS3BP COLGALT1 IL1RN TICAM1 DENND4B SNX18 LPAR5 IFNAR1 PCNX3 IL18BP FOSL2 SLCO3A1 ZNF395 CARD8 DUSP3 ARHGAP30 CCL8 MXD1 ARRDC4 NOX4 JUN RIPK3 E2F2 ALOX15 IL16 LAT2 ADAM9 GMIP SULF1 SLC35F6 CAV1 DAB2 STX11 CLEC1B MANBA ARID5A COL8A1 CARNS1 LUM ANXA1 SNX29 RHOBTB2 CAPG FILIP1L JOSD2 TMEM236 MTUS1 C3AR1 PKD2L1 MGARP PIK3CD PI4KA ACKR3 HCK PILRA CDC42BPA ITGAX TRIM8 DOCK2 IL18 NRN1 UAP1L1 CD74 WNT2B VPS9D1 ATP6V0D1 PARM1 DTNA SSH2 RAPGEF1 EGFL6 SLC28A1 TP53INP2 EHD4 PDZRN4 ZHX1 TAL1 C2CD2L LFNG NR3C1 AMDHD2 DENND6B ZFHX3 HPSE EGR1 RUMY1 DENND3 CD163 FYB2 HBD TMEM37 TK2 CLEC2B OAS3 SIL1 LST1 RAB31 DEF6 TAOK3 TRIM25 TLE6 GPR87 TBXAS1 TNFRSF10D USP40 TPCN2 LAMP2 IQSEC1 SLC9A7 CD1A STMN2 NBL1 TRPV2 COL15A1 PPM1M HK3 CORO7 SLC27A1 TMEM106A BEST1 ARHGAP6 ITGA1 CASS4 HBZ STXBP6 CXCL2 RCAN1 RPS6KA3 COL11A1 ST18 MTMR10 IRF5 UBA7 FCGR3A PALD1 SP140L CD47 IKBKB ATP6V0D2 ANXA8 CARD6 MGP RAC2 PEAK1 ADAMTSL4 SNRK BAHD1 MROH1 CD68 EVI2B MS4A7 RNASE2 SLC25A19 RFFL HCST IL10RB OSGIN1 MAP3K8 SHTN1 NFIX MYRF LIMD1 ENDOD1 S100P TAB3 GAS1 TNFSF10 LY6G5C CDKN2C ABI3 PDE8A GALNT10 IFIT2 GPX1 ICAM1 ZBTB16 PLAT BTN3A2 APBB3 KLF9 RUNX1 SNX11 GABRA2 NPL DPP7 ADGRG1 CNTRL CYP51A1 CALHM2 SUSD1 ARL8B SWAP70 TMEM273 RDH10 NEFH TANC2 SYNGR2 SERPINB8 TGFB2 SDS TCEAL3 BCL3 ARID5B ALDH1L2 SLC9A9 PLPPR2 HEATR3 ALDH3B1 LRRN3 CPEB4 SLC30A1 PLA2G4C LGALS9 CCL13 CRYBB1 CPEB3 STARD8 ALOX5AP RAMP1 PAQR7 HNMT IER5L GSN DOCK11 DKK2 FYCO1 SNX30 BCL2L2 VTN SLC49A3 PPIP5K2 ARHGAP25 KIF13B CAPN6 AKAP11 MEF2D DNAJC13 IGF2 CMPK2 ECM1 TLN1 KCNQ1 ZBED3 ACP5 PPTC7 VSIR SAMTOR CXCL1 RGL1 CYTH4 ANXA4 PARVG ZZEF1 ANXA3 BACH1 LCP1 LAMB1 ALCAM ATP9B RASSF2 CDC42EP3 SGK1 PIK3C2B IPCEF1 ITGA11 LTB4R ADAMTS9 ANKRD13D DDX60L NUPR1 MAST3 FGD2 IGFBP7 SLC1A3 USP53 RNF13 PLXDC2 TEX2 TLR1 DAZAP2 RNASEK AP5Z1 CTSB MYO5A PSTPIP1 SH3PXD2A FMN1 FERRY3 DOCK10 TNS1 IRAK1 HPCAL4 GIMAP1 SUN2 PRLR SEC14L1 DENND1C IL18R1 PNPO C1QC GUCY1A1 SLC7A7 SLC40A1 NFKB1 TBC1D10C IGF2R RELT ATP7A TNFAIP2 GPRC5A ZFYVE26 LIG4 LIMS2 RRM2B WDR81 PRDM1 MAP3K1 HCFC2 FXYD2 MAML2 GGT5 FRZB RHOU DCUN1D3 PVALB SLC25A20 SLC11A1 RFLNB IRAG2 PDE4A CDKN1A ATP13A3 JDP2 CD163L1 PDE1B MFNG ME1 MS4A3 QKI SLPI EMP3 ARHGEF10L VEGFB KLHL8 GABARAP ABHD12 NINJ1 GPBAR1 PTPRO PCSK6 C1orf53 CFH CFD TRIO ARSD LRRK2 RUBCN INPP5D TTC7A B4GALT1 SMIM1 SLC15A4 RNASE6 MAFB ARHGAP27 SQOR COL6A3 SIGLEC5 ACER3 SLC25A30 ATP2A2 AZU1 DOK1 ARHGEF6 TNFAIP8 LIPA PPBP SNTB1 CCDC80 ITPR1 TNFRSF14 CYFIP1 PLXNC1 CCR1 DMXL2 ARPC1B TMEM119 FGL1 GALC WASHC4 CD52 NRIP1 MYO7A CCDC170 TLCD2 TECPR1 AP1AR RAP1A FAM168A MT-ND4L DSC3 CD36 SP110 IGFBP5 TNFSF13B PRTN3 ELF4 RHOQ ENOX1 DENND4A SH3KBP1 IRS2 CCDC69 CD93 PTPRE SELENOO TMEM144 PLEC CEBPB C3orf62 SEC11C TBC1D14 HBE1 CYB561D1 FNDC3B BCL2L1 GRB2 ITGB2 PLA2G15 EFR3A MINK1 WDFY3 PTPRC CLC ARHGAP26 CAT FGD4 MADD PECAM1 UQCC5 SLC43A2 OSTM1 WDR37 NCF2 FAM13B ALOX5 RFTN1 ANTXR2 RGCC TNFAIP3 MERTK TIPE2 N4BP1 FNDC10 LY6H MEGF9 ARHGDIB TRIM21 PARP14 IRF2BP2 SLC22A15 TNNT2 CTSC CTSA RARRES1 HLA-DPA1 GBE1 ADAMTS5 CIPC CHN2 TCIRG1 JUND PLEKHO2 PLD1 BHLHE40 ZNF641 ATP6V0A1 MTSS1 ZGLP1 ODAPH ITPRID2 SRGN CKLF TFEC SPON2 NINJ2 SIRPB1 DGLUCY RHOBTB1 DNM2 TRADD PLCL1 THBS1 SPTBN2 CAMK1 SIPA1L3 FAM78A GIMAP6 APOBR SLC1A4 MANEA ZNRF2 SLC17A5 CCN2 F3 SLIT3 CTSL ANGPTL1 P2RX4 KIRREL1 MYO1E CREBRF CD53 RAB20 EPS15 MNMIP1 RASAL3 STAC3 COPZ2 RILPL2 CEMIP2 PARP4 HECA GNS ALPK1 CTSD PTPN6 SCRG1 STS GSTM3 FCGRT KDM1B SIGLEC12 PYGL IGF1 MAF PHF2 CNTN5 FMO1 GNGT2 GPR155 TCEAL1 C1QA ABCC1 LPL TMEM26 SDSL ADAMTSL5 CYBB LGALS8 DHRS3 EBI3 TXLNB SLC31A2 TET2 TMEM176B NCEH1 SLC48A1 MPP1 ASAH1 CLCN6 GK FCN1 HLA-DMB LURAP1L NDRG1 ASAP1 HEXA BATF TBC1D8B INAFM2 SLC25A53 EPSTI1 GFRA2 TLR4 NIPAL2 CD4 CSGALNACT2 OTOA RGS18 PLA2G4A CASP1 FNIP2 PAG1 BLTP3A MS4A6A UCP2 ASCL2 MAN2B2 BNC1 NELL1 CIROZ COL3A1 GCLC KCTD16 MYO1F STX12 ZNF267 TAPBPL ZSWIM6 LY96 CARD16 TLR8 LILRB2 MYO1G SIDT1 MTURN RPS6KA1 RAB8B C5AR2 CMKLR1 HLA-DRA SLC16A7 LAT PDGFC PARP9 LYN MLLT6 NRROS B3GNT5 SEMA3C LMNA IGFBP3 VPS39 ADGRE5 EGR2 LPXN HOXC6 SMCR8 GIMAP4 SLC4A8 GPD1L CD300LF PLXNA3 CYBRD1 CCSAP SYTL3 HRH1 CLEC12A MAFF COXFA4L3 TRPS1 INHBA TEC CC2D1B DOCK4 C3 SULT1A1 TLR6 AMPD3 CLEC7A SLCO2B1 PYCARD MAP1A ANKRD36C CALHM6 C3orf70 TMEM151A MOCOS CCL3 CTNS RNASEL IL7R MGLL CUX1 PTCRA S100B CAV2 NFKBIZ ITPRIPL2 TMEM62 LRRC38 SYT10 PTGER2 C11orf21 CYB561A3 PHF19 MOB3A NPTN PRAG1 CCL4 STK40 TENT5A COL1A2 IFNGR1 PMP22 NIBAN1 ACTR2 GLS LMOD1 UNC93B1 HOXC9 FAS TOR4A FCGR2B SLIT2 NRIP3 DUSP7 SUCNR1 SLC7A4 SLC12A6 CARD19 KLF16 ACTA2 STAB1 MAN2A2 BMP1 PRKCD CSK PLEKHA2 CXCL14 HSPA6 MTMR6 KCNMA1 CRYAB GIMAP5 KIF21B SUSD3 SIGLEC14 CELF2 RASSF5 SH3RF3 GBA1 SORT1 SUSD6 MT2A SMIM3 GRK2 STK4 SYNE3 TPCN1 ABCG2 CX3CR1 FFAR2 CRIM1 B2M AGAP3 MPC1 RHBDF2 STIM1 ST8SIA4 TMEM268 REPS2 MAFK IL4I1 MTMR3 BCL2A1 DENND11 MAB21L2 ATP9A MOB1B VLDLR RRAGD ADCY4 GPCPD1 CLIC3 SULT1C2 KLF6 OSR1 HEATR5B GABPB2 SLC16A10 PTPN18 ARHGAP15 SAA1 METRNL LAIR1 SCN1B SH2B3 TGFBR3 CYP1B1 NCOA7 USP38 SLC8B1 TBC1D12 SAMHD1 NCOA3 OTULINL CD14 SMARCA2 FCER1G ATP8B4 PLBD2 TMT1A S100Z FRMD4B SLC36A1 LRRK1 NAGLU ZSWIM8 ZNF704 TAP2 PIK3CB HSBP1L1 ZMIZ2 ZBTB7B HSF4 BCL2 CSTA IER3 CSF2RA ABCC4 GIT2 SFXN3 MAP3K7CL MBNL3 PTPN22 PHKG1 PIGZ ERMP1 TNNI2 VSIG4 CPPED1 CUL9 SRGAP3 MAPRE2 UEVLD FCGR1A CCL3L3 FBN1 IL1R1 S100A4 ACTG2 LMO7 CD84 IRAK3 LACC1 PTBP3 FAM241A VPS8 SYNPO2 ARL4C ARHGAP22 AHNAK CYP2W1 EPG5 WWP2 TSPAN33 SLC9A6 JAK2 EFHD2 LDLRAD4 IFI44 NAAA NMI OCRL ATP5MGL NLRP3 PDGFB ADCY6 CPNE8 SAMD4A SDC3 CREM LSP1 CD83 ACOT2 ZHX3 ABHD15 TRAF3 CEBPA TMEM117 MCTP1 TAGAP C5AR1 TMC8 PLA2G7 ARHGEF3 YPEL2 ABHD2 TLR7 PPM1L ADAP1 CSF2RB ERMAP WNT2 LMCD1 MGST2 HIVEP3 LGALS1 ABR FPR1 CLEC5A MMP19 COMMD3 CREB5 ACSL5 PLN SNX8 GPR84 TM6SF1 SLC67A1 IL22RA2 P2RX1 EYA2 RB1 TGFBRAP1 ARHGAP23 ZNF25 BTK ZDHHC5 GSDMA B3GNT2 ATP6V1B2 ADAP2 SLC15A3 KCNE1 LYZ SNCA SFTPD SPRED1 SGTB RPS6KA4 SCG2 SETDB2 NRP1 NKG7 MEF2C PHC2 STK10 GPR68 CD200R1 SVIP VDR SLC23A2 SGMS1 LIMS1 PYROXD2 FPR3 ATP10A EDEM1 LIN54 SLC18A3 ABCB10 DUSP1 TNFRSF21 ATRN SAMD9L SLC45A4 ADCY7 TRIM56 OAS1 FES ITPR2 MOB3C ZBTB4 ABLIM3 NAGK PTGS1 ARAP2 SAT1 ZNF438 MAN1C1 SAMSN1 MICAL2 BCHE LRP1 TNS3 IKBKE KBTBD8 SLC30A4 GSDME PRMT2IP PLCB2 DOP1B PAPPA LILRB5 ASGR2 APOL2 NRGN EMILIN2 GPR85 GXYLT2 LRG1 AGPAT3 TFCP2L1 SOX6 SLC9A8 TMBIM1 FSTL3 MIDEAS LYST DDIT4L RASGRP4 DTX3L PTPN7 SLC11A2 ATP7B ANKRD28 KCTD12 CCDC57 KCNK13 TMEM158 BRI3 TGFBR1 AGT APH1B GSAP WDR47 ZNF710 IL17RA CLTC VCPIP1 TMEM71 SMCO3 MCEMP1 CLMN MYOF NEU3 C1orf162 TATDN2 CDKN2B EIF5AL1 HRH2 SLC7A5 GPR82 AHRR SERPINE1 TMOD2 SLFN5 HS6ST2 TRAK2 ACOT11 ATP6V1A ARAP1 NPC1 ANKRD44 MX1 C1S INPP4B TMEM176A ELL2 SNX19 CMIP EPAS1 HLA-DRB1 ZNF385A APOL6 GNA13 SSPN PLAUR MARCHF9 LMBRD2 AQP1 NR2F2 UBASH3B CCL2 P2RX7 PYROXD1 TP53INP1 FAR1 PTAFR PPARD FCGR2A GPR132 AFTPH SLC38A12 AP1B1 CXCL16 SP140 PITX1 FKBP15 SULT1E1 PRR5L LPAR6 ITGA3 GPR65 CCL4L2 SLC7A11 HPGDS ADGRE2 LRRC8C MMP9 BCO2 HAVCR2 NPDC1 SH3TC1 IGSF6 STAT2 CD82 RETN IL4R MIA2 GDF7 MYCBP2 PFKFB2 SGSH CSF1R HS3ST2 FAM20C CDCP1 RASSF4 SLC38A7 TACC1 CDKN2A NDST1 FCMR TFRC OLFML2B SLA CHGB PPARG GPRIN3 CD209 TYROBP PIGN MTHFR TRPM2 CASP4 LILRA6 STARD4 HFE GLIS3 NCF1 TSHZ1 DTX4 CTSO SPN ERCC6 OSTF1 CFP TNRC18 ST14 CPM RNPEPL1 CD33 RUNX3 SERPINF1 NCKAP1L PGPEP1 PLCG2 LOX MATN2 ENTPD1 RAB3IL1 RALGDS PARP10 MRC1 PIK3R1 G0S2 OSM CUEDC1 EHBP1L1 WAS PLAC8 CRYL1 FCHSD2 PHACTR1 LRRC39 WDR26 CCND3 HMOX1 CAMTA2 BST1 MLC1 CD44 SCML1 ZBTB7A A2M ITGA4 EGFR LTB OLR1 TBC1D9 RELCH GRAMD4 SSH1 KCNE4 GSR ZFP36 H6PD APOC2 CDKN2D LRRC25 ITGAM C5 VGLL3 ARHGAP9 CSF3R ASIP FOLR2 FAM120A TRIM22 PDK4 TMEM164 SGPP1 PRSS57 CD300A CYP4V2 MITF ZCCHC2 TRIM38 FRY CEBPD APBA1 ARHGAP45 ZMYM6 HAAO STX7 MFSD12 NEK7 GAB3 TGFBI ADPRH CTSS ZNF316 RGS19 IFIT3 PRKCB SNX20 TREM2 CST7 SH3BP2 DLK1 TSPAN15 CHSY3 KLHL2 PLEKHM1 ATF5 NAIP ZNFX1 VPS50 PDE4DIP RBL1 C19orf38 CLUH YOD1 POLD4 SLC39A11 LRRC4 ZC3H12C NFAM1 TMEM86A RAP2A PRSS35 BHLHE41 CTSZ DENND2D AAK1 LTBR MFAP5 GNA15 DOK2 USP15 TBX18 CD300C DPEP2 FECH FAM111A PLEK SLC25A40 ZNF407 ABCC5 FBLN5 THBD RCBTB2 TESC MORC4 RREB1 IL13RA1 PLAC9 SASH3 DISC1 NPNT DCN TRIB3 CD86 IFIT1 PDIK1L TMIGD3 BATF3 UNC13D IL10 CSTB POSTN RIN3 CISH NFKBID GNPTAB AKNA ATP6V1C1 GPD2 PTGDS CD37 RGS10 PHAF1 SELPLG MPEG1 GLIPR1 MBNL2 APOL4 LILRB3 SIGLEC10 IL2RA LTBP2 FPR2 ARSB ZBTB34 MMP14 DAPK1 BACE2 STX4 RBMS3 NCF4 WIPF1 CYTL1 OTUD1 MILR1 AHR ABCA1 SBNO2 DOK3 CHI3L1 NCKAP5 PSD4 IL10RA CBX4 LASP1 CHST15 LILRA5 CLIP4 KIAA0930 CAB39 CCDC9B SOD2 PXK FAM91A1 CPQ CCN1 CXCL8 PTPRJ OGN CD1C STAT5A PLD3 HPCAL1 RSPO2 GAPT MGAT4A ANKH NLRC4 PTK2B MX2 PPARGC1B IL3RA HACD4 TMEM121B MCTP2 FOS ENG FGL2 RAPH1 PCDH12 ZFHX4 MAP3K5 GHR FYB1 HS2ST1 ZNF575 PTGER4 JAK1 LAPTM5 ADCK2 ACSL1 CPVL GTF2IRD2 S100A8 IFI35 MBD2 OAS2 RAB11FIP1 LY86 IFI30 THRB ARHGEF11 MOB1A PER3 FFAR4 TFEB FOXN2 ABCC3 IL6R CYTIP FUCA1 LTBP3 HCLS1 CISD3 ATP2A3 SLC38A6 CD99L2 TAGLN PIK3R5 PARP12 EPS8 CARD9 ATP10D VPS13B FLCN RELB
Column: EMS151900-supplement-Extended_Data_Figure_5_Source_Data.xlsx-MLC_D4_DEG-Logfold_change_threshold_1_0

Paper: PMC7617064 (part 4 of 20)
